Paper: PMC9611828
Source: Rummagene, which extracts columns of genes from supplementary tables. Genes are given as human symbols even where the study used another organism, and not in the table's order.

Column: molecules-27-07080.nxml--Phenotype
Caption: and this evidence suggests a link between mTOR inhibition and M2 microglia (Figure 1), (**Table 1**)  Markers and function of M1 and M2 microgliaM1IL-6TNFIFN-γiNOSCD16CD32CD86CCL5CCL20CXCL1CXCL10MHC-ⅡM2IL-10IL-13TGF-βArg-1YM1CCL22CD163CD206
Genes (12): CCL20, CCL22, CCL5, CD163, CD86, CXCL1, CXCL10, IL10, IL13, IL6, MRC1, TNF
